Paper: PMC12905584
Gene lists read by software from the paper's tables and supplementary files (Rummagene). Names were converted to human gene symbols, whatever the organism studied; row order is not kept.

Column: ijbsv22p1868.nxml-Table_1-Enzyme
Genes (28): ACSL1 ALG3 B3GNT3 BAP1 CPT1A CREBBP EP300 HDAC9 HUWE1 KAT8 KMT2B LHPP NAT10 SENP1 SENP3 SIRT1 SIRT3 SMURF2 SOCS2 TRIM21 TRIM25 TRIM3 TRIM7 USP11 USP7 USP8 ZDHHC20 ZDHHC8
